Paper: PMC10944055
Gene lists read by software from the paper's tables and supplementary files (Rummagene). Names were converted to human gene symbols, whatever the organism studied; row order is not kept.

Column: JAH3-13-e032840-s001.pdf-1-Protein
Genes (18): ENO1 BID GSTO1 MYL9 PARK7 AK1 TREML1 PRDX1 HRNR PGAM1 ZYX TAGLN2 CA3 ERAP2 RSU1 ITGAM CCL18 SAA1
